Paper: PMC12648626
Gene lists read by software from the paper's tables and supplementary files (Rummagene). Names were converted to human gene symbols, whatever the organism studied; row order is not kept.

Column: IJOG-2025-6152675-s001.xlsx-Table_S1-HGNC_ID_gene; IJOG-2025-6152675-s001.xlsx-Table_S1-Approved_symbol
Genes (15): CCT8, MKKS, CCT2, CCT6B, CCT5, CCT7, HSPE1, BBS10, CCT4, CCT6A, CCT3, TCP1, HSPD1, CLPB, BBS12
